Paper: PMC6507435
Gene lists read by software from the paper's tables and supplementary files (Rummagene). Names were converted to human gene symbols, whatever the organism studied; row order is not kept.

Column: ol-17-06-5453.nxml--Unnamed_1
Caption: (N9-N13) and 6 cervical cancer patients (C19-C24) were analyzed by LC-MS/MS, as shown in **Table IIA and B**  List of differentially expressed urinary proteins in normal individuals and patients with cervical cancer, identified by relative quantitative label-free mass spectrometry analysisGene nameTFORM1LRG1LRP2MYLKORM2PDCD11APOA1FAM109BALBCPMA1BGSPARCL1LYSTZCCHC8DNAH10CHD6SYNE1HPXWDFY2SOX6CHGBCPEMAP3K7DCLK1GCKRT17–MYO18BMACF1FGGC3CPAZGP1FGBPVRL2IL16UCMAPGK2H2BFWTHPAPOA4R3HCC1LFN1HEXAAKAP4PREX1RPS27AAMY2ASERPINA7DNAH3MMRN2AFMFAM208BPTPRSMMRN1COL4A2PLAUKNG1S100A8ANPEPAPOESPP1LAMP1APODLPHN1UMODDNMT3BTFF2ACTBL2CTSDGAATNCCD44CSF1CD248ARSACTSBANK3PSAPBHMTCOL15A1IGLL5CDH13PTGDSCOL6A1FOLR1CD55NPC2PROCRAHSGABCB5CADM4RNASE1WFDC2F5PRNPRETNKLHL4SERPING1PARP14CRYL1C16orf62GALNSSERPINA4OSCARAMBPCPQANGPTL2LAIR1PIPSPRR3MXRA8WDFY3CDH2ACP2ATG2ACRNNMT1GESAMTNRC18APPSLC3A2TTRVPS18S100PZNF805LYVE1RNF113ASERPINB3
Genes (129): A1BG, ABCB5, ACP2, ACTBL2, ADGRL1, AFM, AHSG, AKAP4, ALB, AMBP, AMY2A, ANGPTL2, ANK3, ANPEP, APOA1, APOA4, APOD, APOE, APP, ARSA, ATG2A, AZGP1, BHMT, C3, CADM4, CD248, CD44, CD55, CDH13, CDH2, CHD6, CHGB, COL15A1, COL4A2, COL6A1, CP, CPE, CPM, CPQ, CRNN, CRYL1, CSF1, CTSB, CTSD, DCLK1, DNAH10, DNAH3, DNMT3B, ESAM, F5, FGB, FGG, FN1, FOLR1, GAA, GALNS, GC, H2BW1, HEXA, HP, HPX, IGLL5, IL16, KLHL4, KNG1, KRT17, LAIR1, LAMP1, LRG1, LRP2, LYST, LYVE1, MACF1, MAP3K7, MMRN1, MMRN2, MT1G, MXRA8, MYLK, MYO18B, NECTIN2, NPC2, ORM1, ORM2, OSCAR, PARP14, PDCD11, PGK2, PHETA2, PIP, PLAU, PREX1, PRNP, PROCR, PSAP, PTGDS, PTPRS, R3HCC1L, RETN, RNASE1, RNF113A, RPS27A, S100A8, S100P, SERPINA4, SERPINA7, SERPINB3, SERPING1, SLC3A2, SOX6, SPARCL1, SPP1, SPRR3, SYNE1, TASOR2, TF, TFF2, TNC, TNRC18, TTR, UCMA, UMOD, VPS18, VPS35L, WDFY2, WDFY3, WFDC2, ZCCHC8, ZNF805
